Paper: PMC11082074
Source: Rummagene, which extracts columns of genes from supplementary tables. Genes are given as human symbols even where the study used another organism, and not in the table's order.

Column: supplemental1_lineageb_enrichment_bbae216.xlsx-enrich-B-escortUP-origDOWN-Genes
Genes (9): CLK1, GADD45G, ID3, LARS2, MAT2A, NFKBIA, SRSF5, WSB1, ZFP36L1
